Source: Rummagene, which extracts columns of genes from supplementary tables. Genes are given as human symbols even where the study used another organism, and not in the table's order.

Genes (16): ABLIM2, ASH1L, CPSF1, DNM2, HTR2C, IGL, LMTK1, NELFE, PLEKHJ1, PRKRIP1, REXO1, SEMA3F, SLIT2, SP4, SULT2B1, TANGO2
Column: v1.xml-Table_4-Host_gene

Genes (11): ARCN1, CAMTA1, EZH2, HMGA2, KLF5, MET, MKRN1, TAGLN2, VAMP2, VCAM1, VEZT
Column: v1.xml-Table_5-Target

Genes (7): DGCR8, DICER1, DROSHA, GEMIN4, PIWIL1, SNIP1, XPO5
Column: v1.xml-Table_7-Gene

Paper: PMC2783774
